Paper: PMC2147074
Source: Rummagene, which extracts columns of genes from supplementary tables. Genes are given as human symbols even where the study used another organism, and not in the table's order.

Column: pone.0001344.s001.xls-Feuil1-Unnamed_0
Caption: Ifi27, Qprt, Fam69B, Tmem132A, Esam, Cldn5, and Loc374491 are listed in supplementary materials ( **Table S1**)  Primer sequences for transcripts validated by real-time reverse-transcriptase PCR.(0.02 MB XLS)  Click here for additional data file
Genes (8): TMEM132A, FMOD, DIPK1B, CLDN5, QPRT, IFI27, ESAM, PTGDS
